Paper: PMC12628925
Source: Rummagene, which extracts columns of genes from supplementary tables. Genes are given as human symbols even where the study used another organism, and not in the table's order.

Column: 13148_2025_2018_MOESM1_ESM.xlsx-Table_S4-Unnamed_2
Genes (160): ABR, ACTR3B, AGAP1, AIFM3, ALOX12, AMN, AMZ1, ANKMY1, ANKRD65, ANKRD9, AP5Z1, APC2, ARHGEF15, ARHGEF17, ARHGEF18, ARL5C, ATG7, ATP11A, BAIAP2L1, BOD1L2, CACNA1A, CALN1, CCDC17, CCDC62, CECR2, CERK, CLDN10, CLDN23, CLMP, CRB2, CTDP1, CYP24A1, DAPK3, DGKZ, DIP2C, DLGAP2, DPP6, DYRK1B, EDAR, ELFN2, EMILIN2, ERICH1, FAM20A, FAT1, FBRSL1, FGF14, FGF22, FIBCD1, FOXE1, FOXK1, FOXP4, GALNT9, GFRA2, GGN, GPRIN1, GPSM1, HELZ2, HIF3A, HLA-DPA1, HNF1B, HOXA10-HOXA9, HSF2BP, IFNL4, IGFALS, IL12RB2, IRX2, IRX4, ISL1, KCTD1, KIF26B, KLF13, KLF16, LACTBL1, LAPTM4B, LHFPL2, LRCOL1, LRP8, LZTS1, LZTS3, MAN2B1, MAPK8IP2, MECOM, MED16, MGAT1, MINK1, MKX, MROH6, MUC6, MXD3, MXRA8, MYH14, MYH3, MYO15B, MYT1L, NAA11, NAPRT, NDN, NEURL1B, ONECUT2, OR2C3, OTX1, PARD6G, PARP11, PHOSPHO1, PLD1, PLEKHA2, PLEKHM3, PLIN3, PNPLA6, PPM1N, PRDM16, PRELID3A, PTPRS, PTPRU, PWWP2B, RAB40C, RALBP1, RASA3, RASGRF1, RBM33, RFLNB, RNH1, RPTOR, RTN4R, S100A13, SCART1, SKI, SLC13A4, SLC15A3, SMOC2, SND1, SORBS1, ST8SIA3, STAC, STIM1, SURF6, TACC2, TBC1D16, TBCD, TBKBP1, TEX29, TRABD2A, TRH, TRPM4, TSNARE1, TSPAN4, VSTM5, WDR18, WNT3A, WRAP73, YBEY, ZBTB38, ZC3H12C, ZDHHC8, ZFP36L2, ZFTA, ZIC4, ZNF516, ZNF563, ZNF662

Column: 13148_2025_2018_MOESM1_ESM.xlsx-Table_S5-Unnamed_2
Genes (130): ABR, ACTR3B, AGAP1, ALOX12, ANKMY1, ANKRD9, AP5Z1, ARHGEF17, ARHGEF18, ATG7, ATP11A, BAIAP2L1, BOD1L2, CACNA1A, CALN1, CCDC17, CCDC62, CECR2, CERK, CLDN10, CLDN23, CLMP, CRB2, CTDP1, CYP24A1, DAPK3, DIP2C, DLGAP2, DPP6, DYRK1B, EDAR, ELFN2, EMILIN2, ERICH1, FAT1, FBRSL1, FGF14, FGF22, FOXE1, FOXK1, FOXP4, GALNT9, GFRA2, GGN, GPRIN1, HIF3A, HSF2BP, IGFALS, IL12RB2, IRX2, IRX4, ISL1, KCTD1, KIF26B, KLF13, LAPTM4B, LHFPL2, LRCOL1, LRP8, LZTS1, MAN2B1, MAPK8IP2, MED16, MGAT1, MINK1, MROH6, MUC6, MXD3, MXRA8, MYH14, MYH3, MYT1L, NAA11, NAPRT, NDN, NEURL1B, ONECUT2, OR2C3, OTX1, PARD6G, PARP11, PHOSPHO1, PLD1, PLEKHA2, PLEKHM3, PLIN3, PNPLA6, PRDM16, PRELID3A, PTPRS, PTPRU, PWWP2B, RAB40C, RALBP1, RASA3, RASGRF1, RBM33, RFLNB, RNH1, RPTOR, S100A13, SCART1, SKI, SLC13A4, SLC15A3, SMOC2, SORBS1, ST8SIA3, STAC, STIM1, SURF6, TACC2, TBC1D16, TBCD, TBKBP1, TEX29, TRABD2A, TRPM4, TSNARE1, TSPAN4, WDR18, WNT3A, ZBTB38, ZC3H12C, ZDHHC8, ZFP36L2, ZFTA, ZIC4, ZNF516, ZNF563

Column: 13148_2025_2018_MOESM1_ESM.xlsx-Table_S5-Unnamed_9
Genes (30): AIFM3, AMN, AMZ1, ANKRD65, APC2, ARHGEF15, ARL5C, DGKZ, FAM20A, FIBCD1, GPSM1, HELZ2, HLA-DPA1, HNF1B, HOXA10-HOXA9, IFNL4, KLF16, LACTBL1, LZTS3, MECOM, MKX, MYO15B, PPM1N, RTN4R, SND1, TRH, VSTM5, WRAP73, YBEY, ZNF662
